Paper: PMC10291054 (part 3 of 3)
Gene lists read by software from the paper's tables and supplementary files (Rummagene). Names were converted to human gene symbols, whatever the organism studied; row order is not kept.

Column: Table3.XLSX-HB-295-Gene_id
Caption: Click here for additional data file
Genes (1446): A4GALT, AADAC, AADAT, AAK1, ABCA1, ABCA3, ABCA8, ABCB1, ABCB11, ABCB6, ABCC1, ABCC11, ABCC3, ABCC4, ABCC5, ABCC8, ABCC9, ABCG2, ABCG5, ABCG8, ABHD5, ACAA1, ACAA2, ACACB, ACAD11, ACADL, ACADS, ACADSB, ACAT1, ACE2, ACHE, ACMSD, ACO1, ACO2, ACOT11, ACOT12, ACOT4, ACOX1, ACOX2, ACOX3, ACP3, ACP4, ACP5, ACSF2, ACSL1, ACSL3, ACSL4, ACSM1, ACSM2B, ACSM5, ACSS3, ACVR1C, ACVR2A, ACVR2B, ACVRL1, ADA, ADCY10, ADCY4, ADCY5, ADH1A, ADH1B, ADH1C, ADH4, ADH5, ADH6, ADI1, ADK, ADPRH, AGL, AGPAT2, AGPAT4, AGT, AHCY, AK1, AKR1B1, AKR1B10, AKR1B15, AKR1C1, AKR1C2, AKR1C3, AKR1C4, AKR1C8, AKR1D1, AKR7A3, AKT3, ALAS1, ALB, ALDH18A1, ALDH1A1, ALDH1A2, ALDH1A3, ALDH1B1, ALDH1L1, ALDH1L2, ALDH3A1, ALDH3A2, ALDH3B1, ALDH7A1, ALDH9A1, ALDOB, ALG1L2, ALK, ALLC, ALOX12, ALOX15B, ALPI, AMACR, AMFR, AMHR2, AMN, AMT, AMY2B, ANGPTL4, ANKRD1, ANPEP, ANXA3, AOC2, AOX1, APOA1, APOA2, APOA5, APOC1, APOE, AQP1, AQP10, AQP3, AQP4, AQP9, ARG1, ARSB, ART3, ART4, ART5, ASAH2, ASL, ASNS, ASPA, ASPG, ASS1, ATP10A, ATP1A2, ATP1B2, ATP2B1, ATP2B4, ATP4A, ATP5F1B, ATP5MC2, ATP5MC3, ATP5ME, ATP5PO, ATP6V0B, ATP6V0E1, ATP6V1A, ATP6V1B1, ATP6V1B2, ATP6V1C1, ATP6V1D, ATP6V1E1, ATP6V1E2, ATP6V1H, ATP8A1, ATP8B1, ATP8B2, ATR, AURKA, AURKB, AURKC, B3GALT1, B3GALT2, B3GALT6, B3GAT2, B3GNT3, B3GNT5, B3GNT7, B3GNT8, B4GALNT1, B4GALNT2, B4GALNT4, B4GALT1, B4GALT6, B4GAT1, BAAT, BARD1, BBOX1, BCAT1, BCHE, BCO1, BDH2, BHMT2, BLK, BLVRB, BMP2K, BMPR1A, BPGM, BPNT1, BRSK1, BRSK2, BUB1, BUB1B, C1GALT1, CA12, CA14, CA2, CA4, CA5A, CA5B, CA6, CA9, CAMK1, CAMK1G, CAMK2A, CAMK2B, CARS1, CARS2, CBLIF, CBR1, CBR3, CBS, CBX1, CCN2, CD36, CD38, CDA, CDC25A, CDC25C, CDC42BPA, CDC42BPG, CDC7, CDK1, CDK14, CDK19, CDK6, CDKL1, CDKL3, CDKL5, CDKN3, CEL, CEPT1, CERCAM, CERS1, CERS2, CERS4, CERS6, CES1, CES2, CES5A, CHDH, CHEK1, CHI3L1, CHIA, CHKA, CHKB, CHPF, CHST10, CHST11, CHST12, CHST13, CHST14, CHST2, CHST3, CHST4, CHST6, CHST7, CHSY1, CHSY3, CHUK, CILK1, CIT, CKB, CKMT1A, CKMT1B, CLCF1, CLK2, CLTRN, CMAS, CMPK2, CNDP1, CNDP2, COLGALT2, COMT, COMTD1, COQ3, COQ6, COX4I1, COX6C, COX7A1, COX7B, CP, CPA1, CPA2, CPA6, CPS1, CPT1A, CPT1B, CPT1C, CPT2, CREBBP, CRLS1, CSGALNACT1, CSGALNACT2, CSNK1E, CTDSP1, CTDSP2, CTDSPL2, CTH, CTPS1, CTSB, CTSC, CTSE, CTSK, CTSL, CTSO, CTSS, CTSV, CTSZ, CUBN, CYB5D1, CYB5R1, CYBRD1, CYLD, CYP11A1, CYP1A1, CYP1A2, CYP1B1, CYP21A2, CYP26B1, CYP2A6, CYP2A7, CYP2B6, CYP2C18, CYP2C19, CYP2C8, CYP2C9, CYP2D6, CYP2E1, CYP2J2, CYP2S1, CYP39A1, CYP3A4, CYP3A43, CYP3A5, CYP3A7, CYP4A11, CYP4F11, CYP4F12, CYP4F2, CYP4F22, CYP7A1, CYP7B1, CYP8B1, DAGLA, DAGLB, DAO, DAPK2, DAPK3, DBH, DCK, DCLK2, DDAH2, DDC, DDO, DDOST, DECR1, DERA, DGAT1, DGKA, DGKB, DGKG, DGKH, DHFR, DHODH, DHRS9, DIO1, DIO2, DLAT, DLD, DLST, DMGDH, DNMT1, DNMT3A, DNMT3B, DNMT3L, DOT1L, DPEP1, DPYD, DPYS, DPYSL2, DPYSL3, DUOX1, DUOX2, DUSP1, DUSP10, DUSP14, DUSP15, DUSP18, DUSP2, DUSP23, DUSP28, DUSP4, DUSP5, DUSP6, DUSP7, DUSP8, DUSP9, DUT, DYRK1B, DYRK3, DZIP3, ECHS1, ECI2, EGFR, EHMT2, EIF2AK3, EIF4EBP3, ELOVL1, ELOVL2, ELOVL3, ELOVL4, ENO1, ENO2, ENPP2, ENPP3, ENPP7, ENTPD1, ENTPD2, ENTPD3, EPHA1, EPHA6, EPHA7, EPHB2, EPHB3, EPHB4, EPHB6, ERBB2, ERBB3, ERBB4, ERN1, ETFA, ETFDH, ETNK2, ETNPPL, EXT1, EXTL1, EXTL2, EXTL3, EZH2, FAAH2, FABP1, FABP5, FADS1, FADS2, FADS3, FADS6, FAH, FAR1, FAR2, FAS, FASN, FBP1, FDPS, FES, FGFR1, FGFR2, FGFR3, FGFR4, FGGY, FH, FHL2, FKBP10, FKBP4, FKBP5, FKBP7, FKBP9, FLT1, FLT4, FLVCR1, FMO1, FMO3, FMO4, FMO5, FOLR1, FOSL1, FRK, FRMPD2, FTH1, FTL, FUT2, FUT3, FUT4, FUT6, FUT8, FUT9, FYN, G0S2, G6PC3, G6PD, GAA, GAL3ST1, GAL3ST3, GAL3ST4, GALC, GALK1, GALK2, GALM, GALNT12, GALNT13, GALNT15, GALNT6, GAMT, GARS1, GATM, GBE1, GC, GCAT, GCH1, GCLM, GCNT1, GCNT2, GCNT4, GDA, GDPD2, GFPT2, GFUS, GGT1, GGT7, GGTLC1, GK, GLB1, GLIPR1, GLRX, GLS2, GLT8D1, GLUD1, GLUD2, GLUL, GLYAT, GLYCTK, GM2A, GMDS, GMPPB, GMPR, GNMT, GNPNAT1, GNPTAB, GOT1, GPAM, GPAT3, GPAT4, GPCPD1, GPD1, GPD2, GPT, GPT2, GPX1, GPX2, GPX5, GPX7, GPX8, GSTA1, GSTA2, GSTA4, GSTA5, GSTM1, GSTM2, GSTO1, GSTP1, GUCY1A1, GUCY1A2, GUCY1B1, GUK1, GYG1, GYS2, H6PD, HAAO, HACD1, HACE1, HACL1, HADHA, HADHB, HAL, HAO1, HAO2, HARS1, HARS2, HAS2, HCCS, HECTD3, HECW1, HECW2, HERC3, HERC4, HEXD, HGD, HIBCH, HK2, HKDC1, HMGCL, HMGCR, HMGCS2, HMOX2, HPD, HPGD, HPGDS, HS2ST1, HS3ST1, HS3ST4, HS3ST5, HS6ST1, HS6ST2, HSD11B1, HSD11B1L, HSD11B2, HSD17B1, HSD17B10, HSD17B14, HSD17B2, HSD17B6, HSD17B7, HSD3B1, HSD3B7, HSPG2, HTATIP2, HUNK, HYI, IARS2, IDH3A, IDS, IDUA, IGF1R, ILK, IMPA1, IMPDH1, INPP1, INPP5D, INPP5J, INPPL1, INSR, IP6K2, IP6K3, IRAK1, IRAK2, IRAK3, ISYNA1, ITPK1, ITPKC, JAK1, JAK2, JMJD7-PLA2G4B, KANSL3, KARS1, KAT2A, KAT2B, KAT5, KAT6B, KCNJ8, KDR, KDSR, KMO, KMT2D, KMT5C, KYNU, L1CAM, LCAT, LCLAT1, LDHA, LDHAL6A, LDHB, LDHC, LDHD, LIPC, LIPE, LIPF, LIPG, LIPT2, LMTK1, LMTK3, LOX, LPCAT2, LPCAT3, LPIN1, LPIN2, LPL, LRAT, LRP1, LRRK2, LRTOMT, LYN, MACROD2, MAK, MAN1A1, MANBA, MANSC1, MAOA, MAP2K1, MAP2K3, MAP2K6, MAP3K1, MAP3K12, MAP3K14, MAP3K15, MAP3K20, MAP3K5, MAP3K8, MAPK11, MAPK12, MAPK13, MAPK3, MAPK4, MAPK7, MAPKAPK3, MARCHF1, MARCHF2, MARCHF3, MARCHF9, MAST1, MASTL, MAT1A, MBOAT1, MBOAT2, MCCC1, MCEE, MDM2, ME1, ME2, ME3, MELK, MERTK, MGAM, MGAT2, MGAT3, MGAT4B, MGAT5, MGLL, MGST1, MGST3, MIB2, MID1, MIF, MINPP1, MLKL, MLYCD, MMAA, MOCS2, MOGAT2, MPC2, MPO, MSRA, MST1R, MT-CO1, MT-CO2, MT-CO3, MT-CYB, MT-ND1, MT-ND3, MT-ND4, MT-ND5, MT-ND6, MTHFD2, MTMR3, MTMR6, MTMR7, MTTP, MVD, MYCBP2, MYLIP, MYLK, MYLK2, MYLK3, MYLK4, NAA10, NAGS, NAMPT, NAPRT, NAPSA, NARS1, NAT2, NCOA3, NCOA6, NCOR2, NDUFA13, NDUFA9, NDUFB11, NDUFB2, NDUFB3, NDUFB6, NDUFS2, NDUFS4, NDUFS7, NDUFV2, NEDD4, NEDD4L, NEK1, NEK11, NEK2, NEK3, NEK5, NEK8, NEU4, NEURL1, NEURL1B, NGLY1, NHLRC1, NLK, NLN, NME4, NMNAT1, NMNAT2, NMNAT3, NMRK1, NMT2, NNMT, NNT, NOS2, NPR1, NQO1, NSD2, NT5C2, NT5C3A, NT5E, NTAN1, NUAK1, NUAK2, NUDT3, NUDT4, NUDT5, NUDT9, OAT, OBSL1, ODC1, OLAH, OTC, OXCT1, OXCT2, OXSM, OXSR1, P4HA3, PADI2, PAFAH1B3, PAFAH2, PAH, PAICS, PAK4, PAK6, PAM, PAN2, PAPSS1, PAPSS2, PARP10, PARP12, PARP14, PARP15, PARP16, PARP3, PARP6, PARP8, PARP9, PASK, PBK, PCCA, PCK1, PCMT1, PCYOX1, PCYT1B, PDE11A, PDE1C, PDE2A, PDE3A, PDE4B, PDE4D, PDE5A, PDE6B, PDE7A, PDE7B, PDE8B, PDE9A, PDGFRB, PDHA1, PDHB, PDIA4, PDIA5, PDK1, PDK4, PDP1, PDPR, PDXP, PECR, PEPD, PFAS, PFKFB1, PFKFB2, PFKFB3, PFKFB4, PFKP, PGAP1, PGK1, PGM2, PGM2L1, PGM3, PHEX, PHGDH, PHLPP2, PHPT1, PHYKPL, PIGB, PIGM, PIGQ, PIGS, PIGT, PIGU, PIGZ, PIK3C2B, PIK3C2G, PIK3CB, PIK3R3, PIK3R5, PIM1, PIM3, PIN4, PINK1, PIP5K1B, PIP5KL1, PIPOX, PKLR, PKMYT1, PLA2G15, PLA2G1B, PLA2G2A, PLA2G2E, PLA2G3, PLA2G4A, PLA2G4C, PLA2G5, PLA2G6, PLA2G7, PLAAT3, PLB1, PLCB1, PLCD3, PLCD4, PLCG1, PLCG2, PLCH1, PLCL2, PLD1, PLD3, PLG, PLIN1, PLIN2, PLIN3, PLIN4, PLK1, PLK2, PLK3, PLK4, PLOD1, PLOD2, PLPP1, PLPP2, PLPP7, PLPPR3, PLPPR4, PLPPR5, PLTP, PLXNB3, PMM2, PMVK, PNCK, PNLIPRP2, PNMT, PNP, PNPLA7, PNPLA8, POFUT4, POLA1, POLA2, POLD1, POLD3, POLD4, POLE, POLE2, POLG, POLK, POLQ, POLR1C, POLR1E, POLR1H, POLR2A, POLR2I, POLR3B, POLR3C, POLR3G, POR, PPA1, PPID, PPIL2, PPIP5K1, PPM1B, PPM1D, PPM1E, PPM1M, PPP1R1A, PPP1R1B, PPP1R3C, PPP2CB, PPP2R2A, PPP2R2B, PPP2R2C, PPP2R3A, PPP2R3B, PPP3CC, PPP3R1, PPT2, PRAG1, PRDX1, PRDX2, PRDX6, PRKAA2, PRKAG2, PRKAR1B, PRKCD, PRKCG, PRKCQ, PRKCSH, PRKCZ, PRKD1, PRKG1, PRKG2, PRKN, PRKX, PRODH, PRODH2, PRRT2, PTGIS, PTGR1, PTGS1, PTGS2, PTK2B, PTK6, PTK7, PTP4A1, PTP4A3, PTPN11, PTPN14, PTPN3, PTPRA, PTPRB, PTPRC, PTPRD, PTPRE, PTPRG, PTPRJ, PTPRN2, PTPRO, PTPRS, PTPRZ1, PTRH1, PTS, PUS1, PXDN, PXDNL, PXYLP1, PYCR1, QARS1, RAG1, RBKS, RBP1, RBP2, RBP4, RCHY1, RCL1, RDH12, RDH13, RDH14, RDH16, REG3A, RENBP, RET, RFC5, RFWD3, RHBG, RHCG, RIOK3, RIPK2, RIPK3, RIPK4, RIPOR1, RNF103, RNF115, RNF125, RNF130, RNF14, RNF144A, RNF144B, RNF152, RNF180, RNF182, RNF185, RNF19A, RNF19B, RNF2, RNF217, RNF40, RNF5, ROR1, ROR2, RORA, RPN2, RPS6KA1, RPS6KA2, RPS6KA3, RPS6KA4, RPS6KA6, RRM2, RRM2B, RTCA, SARDH, SAT1, SBK1, SCARF2, SCD, SCD5, SCP2, SDC1, SDHB, SDHD, SDR42E1, SDS, SDSL, SEPHS2, SERPINA1, SERPINA3, SETD1A, SETD5, SETD7, SETDB1, SETDB2, SETMAR, SGK1, SGK2, SGMS1, SGMS2, SH3RF1, SH3RF2, SH3RF3, SHMT1, SIN3A, SIRT1, SIRT3, SLC10A1, SLC12A2, SLC12A5, SLC13A3, SLC15A1, SLC15A2, SLC15A3, SLC15A4, SLC16A10, SLC16A2, SLC16A8, SLC17A1, SLC17A2, SLC17A3, SLC17A4, SLC17A5, SLC18A2, SLC19A1, SLC1A1, SLC1A2, SLC1A3, SLC1A4, SLC1A5, SLC1A7, SLC20A1, SLC20A2, SLC22A1, SLC22A11, SLC22A5, SLC22A7, SLC22A8, SLC22A9, SLC23A2, SLC24A1, SLC24A3, SLC25A12, SLC25A13, SLC25A15, SLC25A16, SLC25A18, SLC25A20, SLC25A22, SLC25A27, SLC25A3, SLC25A4, SLC25A5, SLC25A6, SLC26A1, SLC26A11, SLC26A4, SLC26A7, SLC26A8, SLC27A1, SLC27A2, SLC27A4, SLC27A5, SLC28A1, SLC28A2, SLC29A1, SLC29A2, SLC29A3, SLC29A4, SLC2A1, SLC2A10, SLC2A14, SLC2A3, SLC2A4, SLC2A6, SLC34A2, SLC34A3, SLC35B2, SLC35C1, SLC37A1, SLC38A1, SLC38A2, SLC38A3, SLC38A4, SLC3A1, SLC3A2, SLC41A1, SLC41A2, SLC46A1, SLC47A1, SLC4A4, SLC4A5, SLC4A7, SLC4A8, SLC51B, SLC52A2, SLC5A11, SLC5A8, SLC5A9, SLC6A1, SLC6A11, SLC6A13, SLC6A14, SLC6A19, SLC6A20, SLC6A4, SLC6A6, SLC6A8, SLC6A9, SLC7A10, SLC7A11, SLC7A2, SLC7A3, SLC7A5, SLC7A6, SLC7A7, SLC7A8, SLC7A9, SLC8B1, SLC9A2, SLC9A3, SLC9A4, SLC9A7, SLCO1A2, SLCO1B1, SLCO2B1, SLCO4A1, SMARCD3, SMPD1, SMS, SMURF1, SOAT2, SOD1, SOD2, SOD3, SPHK1, SPHK2, SPR, SPTLC3, SQLE, SRC, SRD5A2, SREBF1, SRPK3, ST3GAL1, ST3GAL4, ST3GAL6, ST6GAL1, ST6GALNAC1, ST6GALNAC4, STK10, STK17A, STK24, STK26, STK3, STK31, STK32A, STK32C, STK33, STK35, STK36, STK38, STK38L, STK39, STRA6, STS, STT3B, STUB1, SUCLG1, SUCLG2, SULT1A2, SULT1B1, SULT1C2, SULT1C4, SULT1E1, SULT2A1, SULT4A1, SUOX, SUV39H1, SUV39H2, SYK, SYNJ2, TAF1, TAOK3, TARS1, TAT, TBK1, TBL1X, TDO2, TEC, TECR, TEK, TESK2, TFRC, TGFBR1, TGM2, TICRR, TIE1, TK1, TK2, TKFC, TM7SF2, TMEM91, TPH1, TPK1, TPMT, TPST2, TREH, TRIB3, TRIM33, TRIM5, TRIO, TRIP12, TRPM6, TSSK4, TSSK6, TTC3, TTK, TTN, TUSC3, TUT4, TUT7, TXK, TXNRD1, TYMP, TYRO3, UAP1, UBE2C, UBE2D4, UBE2E1, UBE2E2, UBE2L3, UBE2O, UBE2Q2, UBE2QL1, UBE2S, UBE2T, UBE3C, UBR1, UCKL1, UCP2, UEVLD, UGCG, UGDH, UGP2, UGT1A1, UGT1A3, UGT1A4, UGT1A5, UGT1A6, UGT1A7, UGT1A9, UGT2A3, UGT2B10, UGT2B11, UGT2B15, UGT2B17, UGT2B4, UGT2B7, UGT3A2, UHMK1, UHRF1, UPB1, UPP1, UPP2, UQCRQ, UROC1, USP1, USP11, USP12, USP15, USP2, USP21, USP25, USP3, USP31, USP32, USP35, USP38, USP4, USP40, USP43, USP47, USP49, USP51, USP6, USP9X, USP9Y, VARS2, VNN1, VNN2, VRK1, VRK2, VRK3, WARS1, WNK2, WNK3, WNK4, WWOX, XDH, XYLT2, YARS1, YES1, ZAP70, ZNRF1

Column: Table3.XLSX-HUH6-Gene_id
Caption: Click here for additional data file
Genes (1424): A4GALT, AADAC, AADAT, ABAT, ABCA1, ABCA3, ABCA4, ABCA8, ABCB1, ABCB11, ABCB4, ABCC1, ABCC11, ABCC2, ABCC3, ABCC4, ABCC5, ABCD1, ABCG2, ABCG5, ABCG8, ABHD5, ABHD6, ABO, ACAA2, ACACB, ACADL, ACADS, ACADVL, ACAT1, ACE2, ACER2, ACHE, ACMSD, ACO1, ACO2, ACOT11, ACOT12, ACOT2, ACOT4, ACOX1, ACOX3, ACP2, ACP5, ACSBG2, ACSL1, ACSL5, ACSL6, ACSM1, ACSM2A, ACSM2B, ACSM3, ACSM5, ACSS1, ACSS2, ACVR1B, ACVR1C, ACVR2B, ACY1, ACY3, ACYP2, ADCY10, ADCY3, ADCY7, ADCY9, ADH1A, ADH1B, ADH1C, ADH6, ADHFE1, ADI1, ADPRH, ADSS1, AFMID, AGPAT2, AGPAT3, AGPS, AGXT, AHCY, AK1, AK4, AK7, AKR1B1, AKR1B10, AKR1B15, AKR1C1, AKR1C2, AKR1C3, AKR1C4, AKR1C8, AKR1D1, AKR7A3, ALAD, ALAS1, ALB, ALDH18A1, ALDH1A1, ALDH1A2, ALDH1B1, ALDH1L2, ALDH2, ALDH3A2, ALDH4A1, ALDH7A1, ALDH9A1, ALDOA, ALDOB, ALDOC, ALG10, ALG1L2, ALG6, ALOX15, ALOX15B, ALPG, ALPI, ALPP, AMFR, AMHR2, AMN, AMT, ANGPTL4, ANKRD1, ANPEP, AOAH, AOC1, AOC2, AOX1, APOA1, APOC3, APOE, AQP1, AQP10, AQP3, AQP4, AQP9, ARAF, ARG1, ARG2, ARSA, ARSB, ART4, ART5, ASAH2, ASL, ASNS, ASPA, ASPG, ASPH, ASS1, ATM, ATP10A, ATP11C, ATP1A2, ATP1A4, ATP1B1, ATP2B1, ATP2B2, ATP2B4, ATP5F1D, ATP5MC3, ATP6V0A4, ATP6V0B, ATP6V0D1, ATP6V0E1, ATP6V1B2, ATP6V1D, ATP6V1E1, ATP6V1E2, ATP6V1H, ATP8B1, ATP8B2, AURKA, AURKB, AWAT1, AXL, B3GALNT1, B3GALT4, B3GAT1, B3GAT2, B3GAT3, B3GLCT, B3GNT3, B3GNT5, B3GNT7, B3GNT8, B3GNT9, B4GALNT1, B4GALNT2, B4GALNT3, B4GALNT4, B4GALT1, B4GALT4, B4GALT6, BAAT, BARD1, BBOX1, BCHE, BCO1, BDH1, BDH2, BHMT, BHMT2, BLK, BLVRB, BMP1, BMPR1A, BPGM, BPNT1, BSCL2, BUB1, BUB1B, CA12, CA14, CA2, CA4, CAMK1, CAMK1D, CAMK2A, CAMK2B, CARNS1, CARS1, CAT, CBL, CBLC, CBR1, CBR3, CBR4, CBX1, CCN2, CD38, CDA, CDC14A, CDC14B, CDC25A, CDC25C, CDC42BPB, CDC42BPG, CDC7, CDIPT, CDK1, CDK14, CDK18, CDK2, CDK20, CDK4, CDK6, CDK9, CDKL1, CDKL5, CDKN3, CDO1, CDS1, CEL, CERCAM, CERS1, CERS2, CES1, CES2, CES3, CES5A, CFTR, CHDH, CHEK1, CHEK2, CHI3L1, CHIT1, CHKB, CHPF2, CHST1, CHST10, CHST12, CHST14, CHST2, CHST3, CHST4, CHST6, CHST7, CIT, CKB, CKM, CKMT2, CLCF1, CLOCK, CLTRN, CLYBL, CMPK1, CMPK2, CNDP1, CNDP2, COMT, COMTD1, COQ6, COX7A1, CP, CPA2, CPA6, CPS1, CPT1A, CPT1C, CPT2, CRAT, CRLS1, CS, CSAD, CSF1R, CSGALNACT1, CSGALNACT2, CTDSP2, CTDSPL, CTDSPL2, CTH, CTSB, CTSC, CTSD, CTSE, CTSF, CTSH, CTSO, CTSS, CTSV, CTSZ, CUBN, CYB5R1, CYB5R2, CYB5R3, CYBRD1, CYLD, CYP11A1, CYP19A1, CYP1A1, CYP1A2, CYP1B1, CYP21A2, CYP24A1, CYP27B1, CYP2A6, CYP2A7, CYP2B6, CYP2C18, CYP2C19, CYP2C8, CYP2C9, CYP2D6, CYP2E1, CYP2J2, CYP2S1, CYP2U1, CYP39A1, CYP3A4, CYP3A43, CYP3A5, CYP3A7, CYP4A11, CYP4F11, CYP4F2, CYP4F22, CYP4V2, CYP4X1, CYP4Z1, CYP51A1, CYP7B1, CYP8B1, DAGLA, DAGLB, DAO, DAPK2, DAPK3, DCK, DCLK2, DCT, DDAH1, DDAH2, DDC, DDO, DDR1, DDR2, DECR1, DGKD, DGKE, DGKG, DGKH, DGKQ, DHDH, DHFR, DHRS3, DHRS4, DIO1, DLST, DMGDH, DNAJC6, DNMT1, DNMT3A, DNMT3B, DPEP1, DPH5, DPM1, DPM3, DPYD, DPYS, DPYSL3, DTYMK, DUOX2, DUSP1, DUSP10, DUSP11, DUSP19, DUSP2, DUSP23, DUSP28, DUSP3, DUSP5, DUSP6, DUSP7, DUSP8, DUSP9, DUT, DYRK1B, DYRK3, DZIP3, EBP, ECH1, ECHDC2, ECHS1, ECI2, EGFR, EHMT2, EIF4EBP3, ELOVL1, ELOVL2, ELOVL3, ELOVL5, ELOVL6, ELOVL7, ELP3, ENO2, ENO3, ENOPH1, ENPP1, ENPP3, ENPP7, ENTPD1, ENTPD3, ENTPD5, EPHA1, EPHA10, EPHA2, EPHA4, EPHB2, EPHB3, EPHB6, EPHX1, ERN1, ETFA, ETFDH, ETNK2, ETNPPL, EXT1, EXTL2, EYA2, EZH2, F13B, F2, FAAH, FABP3, FABP5, FABP6, FABP7, FADS3, FAH, FANCL, FAR1, FAXDC2, FBP1, FDFT1, FDPS, FDXR, FER, FES, FGA, FGFR1, FGFR2, FGFR3, FGFR4, FGGY, FHIT, FITM2, FKBP10, FKBP3, FKBP5, FLT1, FLVCR1, FMO3, FMO4, FMO5, FN3K, FNTA, FOLR1, FOLR3, FPGS, FRK, FRMPD2, FTH1, FTL, FUT2, FUT6, FUT8, FYN, G0S2, G6PC1, G6PC3, G6PD, GAD1, GAK, GAL3ST2, GAL3ST4, GALC, GALK1, GALK2, GALNT12, GALNT13, GALNT15, GALNT3, GALNT6, GALNT7, GALT, GARS1, GATM, GBA1, GBA3, GBE1, GC, GCH1, GCNT1, GCNT4, GDA, GFPT2, GFUS, GGH, GGT1, GGT5, GGT6, GGTLC1, GK, GLB1L, GLIPR1, GLRX, GLS, GLS2, GLT8D2, GLUD1, GLUD2, GLYAT, GLYCTK, GMPR, GMPS, GNE, GNMT, GNPDA1, GNPTAB, GOT1, GPAM, GPAT4, GPCPD1, GPD1, GPD2, GPHN, GPT, GPX1, GPX8, GRHL1, GRHPR, GRK3, GSR, GSTA1, GSTA4, GSTA5, GSTK1, GSTM3, GSTM4, GSTO1, GSTO2, GSTP1, GSTZ1, GUCY1A1, GUCY1A2, GUCY1B1, GUCY2C, GUK1, GYG1, GYS2, H6PD, HACD4, HACE1, HACL1, HADHA, HAGH, HAL, HAO1, HAO2, HAT1, HCK, HECW2, HELZ2, HEPH, HERC3, HERC4, HGD, HIBADH, HIPK2, HIRIP3, HK2, HKDC1, HMGCL, HMGCR, HMGCS1, HMOX1, HMOX2, HPD, HPRT1, HS2ST1, HS3ST5, HS6ST1, HS6ST2, HSD11B1, HSD11B1L, HSD17B11, HSD17B14, HSD17B6, HSD17B7, HSD17B8, HSD3B1, HSD3B7, HSPG2, HTATIP2, HUNK, HYAL3, HYI, ICMT, IDH2, IDO2, IDUA, IGF1R, IKBKB, ILK, ILKAP, IMPA2, IMPDH2, INMT, INPP1, INPP4B, INPP5D, INSR, IP6K3, IRAK2, IRAK3, ISYNA1, ITPK1, ITPKB, ITPKC, JAK1, JAK2, JAK3, JMJD7-PLA2G4B, KALRN, KANSL3, KAT2A, KAT2B, KCNJ11, KCNJ8, KDR, KDSR, KL, KMO, KMT2D, KMT5A, KMT5C, KYNU, L2HGDH, LARS2, LBR, LCLAT1, LDHB, LDHC, LDHD, LDLR, LGSN, LHPP, LIPA, LIPG, LIPT2, LMTK1, LMTK3, LOXL2, LPCAT2, LPIN1, LPIN2, LPL, LRP2, LRRK1, LRRK2, LSS, LTA4H, LYN, LYPLA1, MACROD1, MAN1C1, MAN2A2, MANBA, MAOA, MAOB, MAP2K1, MAP2K3, MAP2K6, MAP3K10, MAP3K12, MAP3K14, MAP3K15, MAP3K21, MAP3K8, MAP4K4, MAPK11, MAPK12, MAPK13, MAPK15, MAPKAPK2, MARCHF2, MARCHF3, MARCHF5, MARCHF8, MARCHF9, MARK1, MAST3, MASTL, MAT1A, MBOAT1, MCAT, MCCC1, MCEE, MDM2, ME1, ME3, MELK, MERTK, MET, MGAM, MGAT4B, MGAT5, MGAT5B, MGLL, MGST1, MID1, MINK1, MKNK2, MKRN1, MLKL, MLYCD, MMAA, MOGAT1, MOGAT2, MOXD1, MPC1, MPO, MPST, MSRA, MST1R, MTHFD1L, MTHFD2, MTHFR, MTHFS, MTMR2, MTMR6, MTMR8, MUL1, MYLIP, MYLK, MYLK2, MYLK4, MYO3B, NAAA, NAGLU, NAGS, NAMPT, NAPRT, NAPSA, NAT2, NCOA3, NDST4, NDUFA11, NDUFA13, NDUFB8, NDUFS2, NEDD4, NEK2, NEK3, NEK5, NEU4, NEURL1, NHLRC1, NKTR, NLK, NME3, NMNAT2, NMNAT3, NMRK1, NMT2, NNMT, NNT, NOS3, NPAS2, NPC1L1, NQO2, NR1D1, NRF1, NSD1, NSD2, NSD3, NSDHL, NT5DC3, NT5E, NTAN1, NTAQ1, NUAK1, NUDT11, NUDT4, NUDT9, OAT, OGDH, OLAH, OTC, OXCT1, OXCT2, OXSM, P4HA1, P4HA3, PADI2, PADI3, PAFAH1B3, PAFAH2, PAICS, PAK3, PAK6, PAM, PAOX, PAPOLG, PAPSS1, PAPSS2, PARP10, PARP12, PARP15, PARP3, PARP6, PARP8, PARP9, PASK, PBK, PC, PCBD2, PCCA, PCK2, PCYT1B, PDE10A, PDE11A, PDE1C, PDE4A, PDE4B, PDE4D, PDE6A, PDE6D, PDE7A, PDE7B, PDE8A, PDF, PDGFRA, PDGFRB, PDIA3, PDIA4, PDK2, PDK4, PEPD, PEX11A, PFAS, PFKFB1, PFKFB4, PFKM, PFKP, PGAM2, PGAP1, PGM1, PGM2L1, PHEX, PHGDH, PHKA1, PHLPP2, PHOSPHO1, PHPT1, PHYH, PHYKPL, PI4K2A, PI4KB, PIGB, PIGF, PIGU, PIGZ, PIK3C2A, PIK3C2G, PIK3CA, PIK3CD, PIK3R5, PIM1, PIM3, PINK1, PIP5K1B, PKM, PKMYT1, PLA2G12A, PLA2G15, PLA2G3, PLA2G4A, PLA2G4C, PLA2G4F, PLAAT3, PLB1, PLCB1, PLCB2, PLCB4, PLCD1, PLCE1, PLCG1, PLCG2, PLCH1, PLCL2, PLD3, PLD6, PLG, PLIN2, PLIN4, PLK1, PLK2, PLK4, PLOD2, PLPBP, PLPP2, PLPP6, PLPP7, PLPPR2, PLPPR3, PLTP, PMVK, PNLIPRP2, PNLIPRP3, PNP, PNPLA2, PNPLA4, PNPLA6, PNPLA7, PNPLA8, PNPT1, POFUT4, POLA1, POLA2, POLB, POLD1, POLD3, POLD4, POLE, POLE2, POLE4, POLG, POLQ, POLR2A, POLR2D, POLR3GL, POLR3K, POMT1, PON3, POR, PPARA, PPAT, PPEF1, PPIF, PPIG, PPIH, PPIL1, PPIL3, PPIL6, PPIP5K2, PPM1D, PPM1E, PPOX, PPP1CC, PPP1R1A, PPP1R2, PPP1R3B, PPP1R3C, PPP2CB, PPP2R2A, PPP2R2B, PPP2R2C, PPP2R3A, PPP2R3B, PPP3CA, PPP3CC, PPT1, PPT2, PPWD1, PRAG1, PRKAA1, PRKAA2, PRKACA, PRKAG2, PRKAR1A, PRKAR2B, PRKCE, PRKCH, PRKDC, PRKN, PRKX, PRODH2, PRPS2, PRRT2, PSAP, PSAT1, PTGES3, PTGIS, PTGR1, PTGS1, PTGS2, PTK2B, PTK7, PTP4A1, PTP4A3, PTPDC1, PTPN12, PTPN14, PTPN2, PTPN22, PTPN3, PTPRA, PTPRB, PTPRC, PTPRD, PTPRE, PTPRG, PTPRH, PTPRJ, PTPRN2, PTPRZ1, PTRH1, PTRH2, PXDN, PXYLP1, PYCR1, PYGL, QPCT, QTGAL, RAD1, RBKS, RBP1, RBP2, RBP4, RCL1, RDH11, RDH12, RDH16, RDH5, RENBP, RET, RFC5, RFK, RFWD3, RGL1, RHBG, RHCG, RIOK3, RIPK4, RIPOR1, RNF103, RNF115, RNF125, RNF126, RNF13, RNF130, RNF138, RNF14, RNF144B, RNF180, RNF185, RNF187, RNF19A, RNF2, RNF217, ROR1, RPIA, RPN2, RPS6KA2, RPS6KA5, RPS6KA6, RPS6KB2, RRM1, RRM2, RXRA, RYK, SAT1, SAT2, SBK1, SCARF2, SCD, SCD5, SCLY, SCP2, SDC1, SDHA, SDR42E1, SDS, SDSL, SELENOI, SEPHS2, SERPINA3, SETD7, SETDB2, SGK2, SGK3, SGMS2, SGPP1, SH3RF3, SHMT1, SHPRH, SIRT1, SIRT2, SLC10A1, SLC11A1, SLC12A2, SLC12A7, SLC13A5, SLC15A1, SLC15A3, SLC15A4, SLC16A1, SLC16A10, SLC16A2, SLC16A3, SLC16A7, SLC17A1, SLC17A2, SLC17A3, SLC17A4, SLC18A2, SLC19A3, SLC1A2, SLC1A3, SLC1A5, SLC1A7, SLC20A2, SLC22A1, SLC22A10, SLC22A11, SLC22A3, SLC22A5, SLC22A7, SLC22A9, SLC23A2, SLC24A1, SLC24A2, SLC25A16, SLC25A18, SLC25A20, SLC25A22, SLC25A27, SLC25A29, SLC25A4, SLC25A6, SLC26A2, SLC26A3, SLC26A9, SLC27A1, SLC27A2, SLC27A4, SLC27A5, SLC28A1, SLC29A2, SLC29A4, SLC2A1, SLC2A14, SLC2A2, SLC2A3, SLC2A4, SLC2A5, SLC2A6, SLC2A7, SLC2A8, SLC2A9, SLC34A3, SLC35C1, SLC36A1, SLC37A1, SLC38A1, SLC38A2, SLC38A4, SLC38A5, SLC3A1, SLC40A1, SLC41A2, SLC43A1, SLC43A2, SLC47A1, SLC4A10, SLC4A2, SLC4A3, SLC4A4, SLC4A5, SLC4A8, SLC51B, SLC52A2, SLC5A11, SLC5A2, SLC5A3, SLC5A6, SLC67A1, SLC6A1, SLC6A11, SLC6A13, SLC6A19, SLC6A2, SLC6A20, SLC6A4, SLC6A6, SLC6A7, SLC6A8, SLC7A10, SLC7A11, SLC7A2, SLC7A5, SLC7A6, SLC7A7, SLC7A8, SLC8B1, SLC9A1, SLC9A2, SLC9A8, SLCO1A2, SLCO1B1, SLCO1B3, SLCO2B1, SLCO3A1, SLCO4A1, SMARCD3, SMPD1, SMPD4, SMURF1, SMURF2, SMYD3, SOAT1, SOAT2, SOD1, SOD2, SOD3, SPCS3, SPHK1, SPHK2, SPRYD3, SPTLC1, SQLE, SRC, SRD5A2, SRD5A3, ST3GAL1, ST3GAL2, ST3GAL4, ST6GAL1, ST6GALNAC1, ST6GALNAC2, ST6GALNAC4, ST8SIA1, STAMBPL1, STK17B, STK26, STK32A, STK32B, STK33, STK35, STK39, STK4, STRA6, STS, STT3B, STUB1, STYXL1, SULT1A2, SULT1B1, SULT1C4, SULT2A1, SULT2B1, SUOX, SUV39H1, SUV39H2, SYK, SYVN1, TAF1, TAOK3, TAT, TBL1X, TBXAS1, TCIRG1, TDO2, TEC, TEK, TESK1, TESK2, TGFBR1, TGFBR2, TGM2, TGM4, TGM5, TGS1, TH, TIAM2, TICRR, TIPARP, TK1, TK2, TM7SF2, TMX3, TNFRSF21, TNIK, TNK2, TNS2, TPH1, TPMT, TPP1, TPST1, TPST2, TRAF7, TRIB3, TRIM33, TRIM5, TRIO, TRPM6, TRPM7, TST, TTK, TTN, TUT1, TUT7, TXK, TXNRD1, TXNRD2, TYMP, TYMS, TYRO3, UAP1, UAP1L1, UBA2, UBA7, UBE2C, UBE2D4, UBE2E2, UBE2H, UBE2L6, UBE2N, UBE2QL1, UBE2S, UBE2T, UBR5, UCP2, UEVLD, UGGT1, UGP2, UGT1A1, UGT1A3, UGT1A4, UGT1A5, UGT1A6, UGT1A7, UGT1A9, UGT2A3, UGT2B10, UGT2B15, UGT2B17, UGT2B4, UGT2B7, UGT3A1, UGT8, UHMK1, UHRF1, ULK2, UPB1, UPP1, UQCR11, UQCRC1, UQCRQ, UROS, USP1, USP11, USP18, USP2, USP20, USP21, USP28, USP31, USP32, USP37, USP38, USP4, USP45, USP46, USP47, USP49, USP9X, VKORC1, VNN1, VNN2, VRK1, VRK3, WHR1, WNK1, WNK2, WNK3, WNK4, WWOX, WWP2, XDH, XYLT1, YARS1, ZAP70
